Paper: PMC11213907
Source: Rummagene, which extracts columns of genes from supplementary tables. Genes are given as human symbols even where the study used another organism, and not in the table's order.

Column: 41525_2024_417_MOESM1_ESM.pdf-4-APOC1
Genes (5): APOE, BCAM, LDLR, NECTIN2, TOMM40
